Paper: PMC9468756
Source: Rummagene, which extracts columns of genes from supplementary tables. Genes are given as human symbols even where the study used another organism, and not in the table's order.

Column: Table2.DOCX-0-Gene
Caption: Click here for additional data file
Genes (75): ACTB, ACTG1, ACTN1, AGRN, ARHGEF6, CASK, COL10A1, COL11A1, COL11A2, COL1A1, COL1A2, COL2A1, COL3A1, COL4A1, COL4A2, COL4A3, COL4A4, COL4A5, COL4A6, COL5A1, COL5A2, COL5A3, DAG1, DDR1, DDR2, DMD, FBLIM1, FERMT2, FGF2, FLNA, FLNC, FN1, HSPG2, ILK, ITGA2, ITGA6, ITGAV, ITGB1, ITGB3, ITGB4, ITGB5, LAMA1, LAMA2, LAMA3, LAMA4, LAMA5, LAMB1, LAMB2, LAMB3, LAMC1, LAMC2, LAMC3, LIMS1, LIMS2, NRXN1, NTN4, PARVA, PARVB, PDGFA, PDGFB, PRKCA, PXN, RSU1, SDC1, SDC2, SDC3, SDC4, TESK1, TGFB1, THBS1, TNC, TRAPPC4, TTR, VASP, VTN
